Gene lists read by software from the paper's tables and supplementary files (Rummagene). Names were converted to human gene symbols, whatever the organism studied; row order is not kept.

Genes (18): CCL17 CCL20 CCL3 CCL26 CCL21 CCL7 CCL27 CCL19 CCL2 CCL22 CCL25 CCL1 CCL24 CCL13 CCL23 CCL11 CCL8 CCL15
Column: mmc2.xlsx-S3-Supplementary_Table_3_Cytokines_chemokines_and_growth_factors_evaluated_in_our_study
Caption: Supplementary Tables

Genes (12): CXCL11 CXCL6 CXCL9 CXCL16 CX3CL1 CXCL13 CXCL1 CXCL12 CXCL2 CXCL10 CXCL5 CXCL8
Column: mmc2.xlsx-S3-Unnamed_1
Caption: Supplementary Tables

Genes (13): IL13 IL17A IL6 IL10 IL6R IL7 IL9 IL4 IL15 IL5 IL18 IL2 IL3
Column: mmc2.xlsx-S3-Unnamed_3
Caption: Supplementary Tables

Paper: PMC9499989
